Paper: PMC13812736
Source: Rummagene, which extracts columns of genes from supplementary tables. Genes are given as human symbols even where the study used another organism, and not in the table's order.

Column: CAM4-15-e72543-s001.docx-1-Gene
Genes (18): ATM RB1 NF1 STK11 GNAS CDKN2A TP53 SMAD4 BRAF KEAP1 CHEK2 TET2 CTNNB1 APC SMARCA4 ARID1A PIK3CA FBXW7

Column: CAM4-15-e72543-s001.docx-2-Comutated__Gene1
Genes (6): PIK3CA CDKN2A KEAP1 TP53 ATM STK11

Column: CAM4-15-e72543-s001.docx-2-Comutated__Gene2
Genes (10): STK11 SMARCA4 CHEK2 SMAD4 KEAP1 GNAS ATM BRAF CDKN2A PIK3CA

Column: CAM4-15-e72543-s001.docx-3-Comutated__Gene1
Genes (9): KEAP1 CHEK2 ASXL1 SMAD4 ATM PIK3CA STK11 CDKN2A BRAF

Column: CAM4-15-e72543-s001.docx-3-Comutated__Gene2
Genes (5): CHEK2 STK11 PIK3CA TP53 KEAP1
